Paper: PMC7933708 (part 5 of 5)
Gene lists read by software from the paper's tables and supplementary files (Rummagene). Names were converted to human gene symbols, whatever the organism studied; row order is not kept.

Column: mmc2.xlsx-T2-target
Caption: in Figure S3. The original data of the 15 ceRNA networks are shown in **Data S1**  Data S1. Original data of the 15 ceRNA networks
Genes (1289): RAI14, MRPS33, CCL5, HLA-G, FOS, BIRC6, SOD2, DCAF7, GNA13, CA12, MIB1, GRIA1, PLEKHA8, SLC12A4, WFS1, CLU, ODC1, AKAP1, PKN2, HOMER2, SNAI1, PAFAH1B2, STRN, MAPK9, GATA6, ZNF236, SMC1A, UBE2J1, JMY, NOTCH2, DDX3X, HSP90B1, SNX1, GTF2H1, IRF4, CFL2, SLC7A6, PIK3R4, CSNK1D, ATM, PWWP2A, FAM3C, SLC12A2, MMS19, ARID4B, MAP3K9, FABP4, TPM3, SMAD1, ITGB1, ATXN7, IDH1, RAF1, JAG1, EIF4A1, NAA40, MBNL1, CDH2, PPP3CA, MAD2L1, CCND2, PDCD4, P2RX7, CCND1, AHR, MITF, MARCKS, KRAS, PLXND1, LY6K, SERBP1, ABCC3, RBL1, BRCA2, KLF5, PGRMC1, VDR, IFRD1, OSGEPL1, GATA4, SNCA, TGIF2, DPH1, ARHGDIA, RCAN1, YIF1B, RUNX1, CYP1A1, ADSS2, TP53INP1, CDC25A, ARHGAP29, CYP24A1, UBE4A, CEBPA, PTCD3, DHX40, FGG, TXN2, ZBTB18, MBNL2, LOXL2, CASP8, NOTCH1, DKK1, BET1, CCNE1, ANAPC16, HOXB8, MUC17, PTPN1, IKBKB, DHFR, OMA1, CDC6, KPNA3, HDHD2, CCNA1, KIF20B, EDN1, FBN2, SMAD5, HPN, PIK3R2, TWF1, ISCU, CUL2, DOCK4, MMP13, ITGA9, CORO1A, F2, NUCLEOLIN, CRKL, DMTF1, CTBP1, WNK1, SUFU, MID1IP1, BIRC3, TBCB, JUNB, KIF23, USO1, ESR2, IL1A, PPP5C, CACNA2D1, NIPAL2, ATAT1, ONECUT2, ARHGEF3, DLC1, CASC3, FOSB, PMS1, PRPF38A, HOXA5, EIF4EBP1, MYC, ATP10D, NR4A2, MYORG, SEC24A, MXI1, ZEB2, CDC25C, B3GALT4, DIO3, NCOA3, UTP15, CASR, PDGFA, IL1B, B3GALNT1, SERPINE1, TGFBR1, RTN4, RPS6KA5, MRPS27, MMP16, RRP36, CD46, ZNFX1, PDCD6IP, EDEM3, MTLN, UBE2V1, PDGFRB, FZD7, MYRF, BDNF, SH3BP4, HPF1, SFPQ, VEGFA, GRN, SPRED1, CEBPG, ATF6, PEDS1, PNN, SLC25A22, THRA, SYPL1, AURKB, IGF2R, MTA2, SIRT1, POU2F2, SPTLC1, KRT80, TSPYL1, JARID2, SETD4, ZNF559, ABCB9, ABCF2, TYMS, PPM1D, IL1R1, BIRC2, POLE3, BTRC, CARHSP1, FARP1, NTRK3, LTN1, PLOD3, PTPRO, RBM8A, AGTR1, CYP1B1, UBE2I, CRHBP, PTEN, CCDC197, ZNRD2, ELK1, CHORDC1, TERT, PLAT, NKIRAS2, SLC30A1, DPY19L1, IL32, UBE2F, PBRM1, FZD3, TIA1, SERPINB5, CALCOCO2, PRIM1, CLDN1, SPARC, SOX2, EMP1, TOB2, JUND, IFI27, FNDC3A, NPC1, KLF4, IKBKE, ERBB4, AKAP8, TSPAN8, SPOUT1, GPR160, RAB28, CHD9, TMEM109, PTK2, MEOX2, POU4F2, PTX3, TIRAP, TRIM32, ATAD3B, KRT7, RBL2, FURIN, ARPC5, HNF4A, BAK1, INSM1, HSF2, CDKN1B, SLC15A1, CCR1, FBXW7, AKAP12, MAFB, ATG3, MTNAP1, TENM2, CHIC2, RDX, GOLGA5, RRM2, MOSPD2, ARPC5L, NPNT, MAP1A, CDK8, GEMIN7, AGO3, DLL1, ITGB8, HACE1, CPEB2, NID1, DET1, ID3, NCOR2, SLC16A10, ADORA2B, PPARA, SPRY2, SRSF2, MPDU1, MED16, ZNF384, IL11, CXCR4, HNRNPK, FEN1, TUSC2, MSH6, DAXX, VOPP1, APAF1, BECN1, NT5C3A, SPRY1, NCAPG2, CTNNB1, MAGEA3, ACADM, MMP2, MSH3, CEP72, SMAD2, TMED3, LPL, TLE4, MDGA1, UGT2B28, PIK3R1, EPHA2, SLC16A3, TET1, KLK6, EGR2, C1orf56, PABPC1, SRGAP1, FUS, PLAU, HMGB1, CDC14B, WDR82, USF2, UHRF1, ATRX, GFM1, MSN, MRPL20, KCNS3, VAMP2, REST, RAB9B, ID2, HARS2, GPD1L, TNPO1, NPR3, CDKN3, EDEM1, NT5DC1, FSCN1, KLK10, GRIN2A, GGCT, HNRNPD, BARD1, CARD19, LCLAT1, CHEK1, FBXO31, TGFBR3, NFAT5, NEK4, DZIP1, IBSP, YY1AP1, ELMOD2, LAMTOR2, MAGEA12, ACTA2, CIAO2A, CAMTA1, MEIS2, JAK2, KLF13, SPDEF, IGF1R, PKMYT1, ARID2, NCOA2, ANPEP, HAS2, UBAP1, PYM1, NUFIP2, PEX13, C1QBP, ZFPM2, DERL1, PCDHB10, AFF1, FAR1, RBM19, PPM1A, LAT2, IPO4, PRKD2, RHEB, TIMP3, HECTD1, RBMS1, TGFB3, WNT1, FGB, COL4A2, MERTK, BMF, CD164, LIF, HOXD10, CDK6, PHC2, HTR1B, ATP5F1B, TMC7, HOXB7, HYAL3, NUP93, ATP6V1C1, PRIMPOL, DPP7, ARHGAP32, NFIB, E2F2, DNAJB4, CGN, RAB5C, CYP51A1, GRM7, RDH10, CDC14A, SDCBP, IFNGR1, APC, TMEM43, MYLIP, RANBP3, HTR3E, PA2G4, HSDL2, TRAF6, DTL, ZFP36L1, TACSTD2, VEZF1, TP53I11, NIPBL, GFPT1, BMP7, CCNT2, DEMA1, HRAS, BCL2L11, CDH1, DSG2, ETS2, RAB21, DLG5, TUG1, HMOX1, PGC, RASA1, ICOS, RNF144A, MCM10, PPP1R7, MYB, MAPRE2, HTR2C, EZR, TSC22D3, DAB2IP, BMPR1B, GAK, MRPS24, JUN, CAPRIN1, CDKAL1, SEC11C, AURKA, MAOA, JAZF1, TM9SF3, DLX5, NOB1, PPP3R1, NEFM, VPS45, SAMD10, BRD3, EBP, GALNT7, ITGA11, PCBP1, GTF2I, FRG1, PNPLA6, ARFIP1, CDC7, NHERF2, LIN28B, SLC39A10, MATR3, CRIM1, MSI2, ARF4, NR1I2, SLC7A11, HIVEP2, PEA15, TCF4, RHOT1, ADAM12, ABCG2, DDOST, ID1, PRMT5, TNFSF9, CDK2AP1, HSD17B12, MAP3K8, RASD1, ATF6B, PTAR1, FN1, MLLT11, PPP2R2A, INPP5D, AXIN2, HERC6, WIPF1, ADCY6, TNRC6A, FOXO1, NCAPG, PARP8, MSH2, JAK1, CPEB4, IFRD2, CFH, SEC62, RERE, RB1, CD40, COL3A1, MAGEA2, BACE1, HOXA9, UGP2, STRADB, TXNDC12, PTPRN2, MAP3K1, EGR3, EYA4, CCKBR, MAP3K7, ERCC8, HBEGF, TMCO1, MLH1, POLE4, TAB2, COIL, CCNF, CHD1, CIAO1, DPYSL3, NXT2, RGS3, SEMA4D, SGK3, CDCA7, RBM4, ADAMTS1, PSAT1, CDK1, KIZ, LRRFIP1, NF2, LDAH, DNAJC27, SHOC2, GTPBP3, HIF1A, TSPYL2, SLC11A2, NT5E, BGLAP, EZH2, SLC35A1, GNL3L, ENTPD3, BRPF3, KCNN4, PICALM, PPAT, NR2E1, SOX5, LRRC8C, HMGA1, PRKG1, HOXA11, PLCXD2, ABCA1, MARS2, ACVR2A, MYOC, MYO6, TP53, BBC3, YAP1, MAFG, ARID3A, LRP4, PPL, ESR1, RABGAP1, MMP24, EIF4E, ACVR1C, TGIF1, ARL2, S100A9, RFX1, PXDN, IKBIP, PDE3A, IMPDH1, PCDH8, NOVA1, E2F6, KLC1, UHRF2, FGF2, BMPR2, ITGA2, PPP2R5C, RCOR1, STAT1, KIT, MAN1A1, ERBB2, RPS7, SLC35A4, SOCS5, E2F1, CNN3, ARL10, IL6R, SP4, TWF2, LYPLA2, SNAP29, IL6, LAMTOR3, CSRNP3, MEF2D, RUNX3, TMEM184B, RAD23B, NFIA, CD44, GLCCI1, THEM4, RNASEL, ULK3, RAD52, CADM1, GPD1, PTPRJ, WASF3, H3-3B, SERTAD2, PDCD6, ABCC1, CREBL2, STMN1, CXCL12, PIAS1, UAP1, AKT1, GALT, RHOC, DFFA, SMARCB1, XPA, PRRG4, PTPN13, BMI1, ATP2A2, ANXA1, KREMEN2, RRM1, MDH2, PNP, NAA15, ATG9A, ADPGK, ANAPC1, POLR2C, EFNA1, ABCA8, KIDINS220, TRMT1, MAP3K2, TAF4B, DND1, SOCS2, CDC42, PFN2, SPPL3, MAPK1, KMT2A, CTLA4, COL5A3, H4C1, CKAP4, MPRIP, TOMM34, ZMPSTE24, FMNL2, DDX5, ABCE1, ITCH, CCN2, ITGB3, HRH1, ECHDC1, BCL7A, ARNT, SNX15, SKI, DDIT4, TXNRD1, TRABD, CRK, FOXP3, FNDC3B, CEP63, SLC7A5, SYCP1, TDG, DNMT3A, STAT3, ZAP70, UBE2S, PERP, MLLT1, MAGEA6, SYNE2, IFIT5, GLI1, CCNE2, RARS1, CES1, RPP38, GPR137B, TFG, TNFSF11, NUMB, CXCL2, RFT1, EFNA3, CDK10, RHOG, SOCS3, ICAM1, BAMBI, SOCS1, SLC20A1, FADS2, MMP1, KDM1A, LAMTOR5, KIF22, QSOX2, PIM1, CPEB3, CPNE8, LAMC1, TUBB3, BCL2L2, RAD51C, TCF12, HDAC4, MEF2C, ING4, HOXA3, TIMM8A, PHB1, E2F3, GNAI2, HSPA1A, C5orf15, DIPK1A, XBP1, CCNL1, PLEC, AGO4, CPSF1, CHAF1A, CD40LG, PDE2A, CASP6, HOXA10, SPCS3, DNAJB1, HOXA1, TP63, CAPZA1, RARG, RPIA, RELN, LIMCH1, SMAD4, MAP3K10, DIABLO, MYT1, COL1A1, JADE1, PDGFRA, PEX11B, MYO1E, PODXL, NAA25, GRIA2, TPI1, ZNF175, EGR1, THRB, PLK2, VMA22, RACGAP1, GPX7, MIS12, GALNT1, ERCC3, PISD, FGFR1, ZNF763, RCN2, ABHD10, ENOSF1, IL1RN, CCL4, TPM2, CHUK, CASP9, CCL1, TOPORS, TRAM1, DACT3, SLC38A1, MRE11, DIPK2A, ROCK2, DMD, TGFBI, VTI1B, IRAK2, CASP3, BNIP3, ZNF652, RAB27B, PLAGL2, KHSRP, SLC45A3, UBQLN1, RAVER2, RAD51, TGFB1, TLR4, ERLIN2, SIAH1, YY1, TGFB2, NRAS, LMNB2, MPZL1, HOXD8, RAB22A, POLD2, GLUL, PPARG, ACTG1, GADD45A, SOD1, WEE1, ANKFY1, EGFR, WNT3A, SESN1, TICAM1, FBN1, MKNK2, DICER1, ALCAM, TFRC, NF1, SP1, ARIH2, AARSD1, CLOCK, CASP7, ROCK1, COL1A2, UBE2Q1, HIPK2, MUC1, NXN, AP2M1, EDNRA, PDHA2, AMIGO2, DNAJC19, MYO10, CCND3, IL1RAP, AGR2, SEH1L, SACM1L, KLF10, TMOD3, TMEM87A, STAM2, CXCL8, GZF1, EIF4A2, NFKB1, BRCA1, RRP8, ALG3, PDE12, CSF1, RXRB, MMS22L, HMGN1, MTDH, PDGFB, RIDA, SEL1L, TPPP3, RAB6A, HOXC13, RAN, VSNL1, ABL1, ACTR1A, BACH1, COL4A1, CYLD, ST14, TP53BP2, C1D, SMCHD1, SERPINE2, RPL29, RHOA, RRP1B, ACVR1B, POM121, CLASP2, ATP6V0A1, FGA, ROBO2, MDM4, PRDM1, TMED2, C20orf204, RAB2A, CREB1, KRT85, SSR1, ZNF208, CLINT1, TNFAIP2, STX7, ELK3, CUX1, SELENOI, IRAK1, CUL3, MED6, CTSL, NR3C1, HNRNPM, PDK1, PIPOX, FOXO3, SCAMP3, MED1, TNFRSF10A, CDK4, KCNMA1, RTL1, HIPK3, SIX1, CDKN1A, ZEB1, CXCL3, GDAP1, KBTBD2, UGDH, GOLPH3L, CORO2B, SQSTM1, RHOB, RASGRP1, BNIP2, BCL2, DCTPP1, LUZP1, PTGS2, RECK, HSDL1, SLC4A7, CDK2, TRIM71, HOXA7, NLK, G3BP2, PIGR, RAB40B, IGF2BP1, CUL4B, PHLDB2, ATP2B1, DCX, SLC38A2, ADIPOR2, SLC38A5, ALMS1, PRRC2A, LIN28A, CUL5, CPT1A, ZNF622, ELAVL4, SPI1, EHD1, WDR6, ERBB3, TIAM1, ZNF302, USP1, PANX1, MMP23B, TNFAIP3, BTG2, LRP1, NAMPT, P4HB, CPNE6, SELE, SEC23A, ARFIP2, NCAM1, SLC35B3, PTPN12, DDAH1, DUSP12, RET, TAF9B, NARS1, MECP2, KIF2A, PLK1, CPAP, CNPY4, AMMECR1, TNC, ATP6V1F, ACTN1, SRPRA, RAB23, NAPG, HARS1, TRIB3, VAMP3, RGS2, TCL1A, TAC1, MAPK14, CHPF2, E2F5, TAFA1, SMARCD2, ZIC3, SGPL1, GPAM, PDLIM5, ERMP1, CCNJ, SFRP2, PTP4A3, CBFB, MAP3K12, PAPOLA, SKAP2, CDX2, HNRNPDL, FGFRL1, STK3, COL15A1, MYCN, NEDD4, FBXW11, NPAT, YES1, SNAI2, CBX5, PPIF, KAT2B, RING1, CDKN2A, MRM1, NIT1, AKAP9, AP1S1, ELAVL1, RP2, TNFRSF6B, PURA, DUSP1, THBS1, AGO1, CBX7, WT1, SLC25A40, SOCS4, WDR44, TBCA, GDE1, RUNX2, LATS2, EIF6, TOM1, VPS39, SOX4, HSPA1B, CEBPB, VCAM1, DNMT3B, HMGA2, EED, AP1S2, BCAT1, FGFR3, EP300, HOXC8, ARL5B, PLAUR, SERINC3, CBX1, NCOA6, ITPR1, SLC1A4, BAP1, UMPS, BCL2L1, STAT5A, MCL1, SRPRB, SP3, MYCBP, M6PR, CCN1, SPATS2L, BASP1, CARD8, CDK5RAP3, PRPF40A, TCEAL1, CHRNB1, FOXP1, ETS1, DHX57, TLR2, CSHL1, FLI1, DAP, PROX1, WNT5A, LACTB, CDK5RAP1, MAT2A, SCAMP1, IRS1, SLC4A10, IGF2, ANKRD46, PKD2, RAB1B, MEIS1, ANLN, MTAP, DNMT1, CNOT9, CDCA4, SLC7A1, API5, IRS2, EHD2, BCL6, PAK1, RAC1, PLAG1, CLIC1, TJP1, POU5F1, MET, ODR4, DENND6A, LAMB3, TGFBR2, SERP1, CNOT4, FAS, GSK3B, ASXL2, MTRR, PELI1, POLD1, PHKB, NOTCH4, MAP2K1, WDFY1, PTPA, PSMG1, PSMD2, DOCK5, MMP15, RAB30, CDKN1C, RAB34, ACP2, EID1, ITGA5, ABCC4, FMOD, MAP7D1, ATXN1, POM121C, NFE2L1, TMT1A, PRKCI, CBLN2, SMO, KRT5, TM6SF1, CCNA2, EIF2S1, NPTX1, EIF3J, SP7, ATP11C, FZD1

Column: mmc2.xlsx-Tu-target
Caption: in Figure S3. The original data of the 15 ceRNA networks are shown in **Data S1**  Data S1. Original data of the 15 ceRNA networks
Genes (1345): SP7, ATP5F1B, MUC17, SP1, TPM3, IL1R1, HNRNPM, TNPO1, PDGFA, TOMM34, MAGEA3, CDC25C, BET1, CCND3, NAA15, CLIC1, TRABD, CHD9, RNF144A, NCOA2, FBXW11, TWF2, TRIM63, ZNF175, FGFRL1, SLC7A6, UBE2Q1, LAMB3, AGTR1, ALMS1, CUL3, NOTCH1, DTL, CTSL, FBN2, NLK, TGFBR3, LASP1, IFRD2, RGS2, CBLN2, RPP38, FOXP3, PTEN, LDAH, CNOT8, DDOST, PPP3R1, TNFRSF10A, PEDS1, DHX57, BCL2L1, ACTG1, ADCY6, ZNF236, GALNT7, TM6SF1, BTG2, ARIH2, ID2, PTRH1, ARPC5, MTRR, ATM, TRIB3, PCBP1, COL3A1, PRIMPOL, CHPF2, MPDU1, ITGB3, KHSRP, SEMA4D, GATA6, ABCA1, TNFSF11, CXCL3, TAC1, MYO6, PICALM, HOXA3, ATP6V1F, PRKAR2A, TSPAN8, DET1, RHOT1, RRM2, ATF6B, SFRP2, AKAP12, RAB27B, FOS, ZBTB10, PIK3R4, MCL1, RACGAP1, SYPL1, USO1, PPM1D, AMMECR1, ERBB2, SPI1, TGFB2, CDK2, COIL, CUX1, HSP90B1, CXCL12, SAMD10, CEP72, DERL1, MTDH, ABCC1, PFN2, PEA15, RAB2A, C1orf56, EHD2, ITGA11, DDX5, PNP, CDKN3, RAB22A, SLC4A7, SP3, ICOS, DCX, CCN2, MEF2D, CYP1B1, IL32, MKNK2, USF2, MRPL20, BAP1, JADE1, SSR1, NIPAL2, ANKRD46, LRP1, RAB21, DNMT3B, CDIPT, MAGEA12, GLI1, KLF5, NFKB1, ACTR1A, EGR2, TBCB, LCLAT1, FBN1, ALG3, WFS1, UBE2J1, PLEKHA8, OMA1, HSDL2, BGLAP, YY1AP1, ATXN1, ABL1, SLC25A24, ZMPSTE24, TGFBR1, FNDC3A, IKBKE, XBP1, UGDH, CEBPB, G3BP1, RXRB, ATP10D, SPRED1, BCL7A, GPD1L, STRADB, SPPL3, MYO10, PTK2, MATR3, EGR1, CD40LG, CPAP, PPIF, GOLPH3L, MTAP, GPD1, TUG1, MSH2, CA12, RING1, PNPLA6, FGFR3, E2F1, JUND, ZNF208, NXN, ARFIP2, SGK3, BNIP3, AGO4, TRAF6, KPNA3, APAF1, F2, KLK6, BCL6, ERMP1, PGC, TRMT1, DND1, CDK8, SPRY1, MRM1, NCAM1, ARL2, PLK1, DCTPP1, MUC1, CPEB2, SMAD2, SRPRB, MECP2, CCNF, CDCA7, LUZP1, NF2, ACVR1B, VAMP2, NR1I2, FAM3C, YES1, VCAM1, TIRAP, HELLS, PRKG1, SGPL1, EYA4, DOCK7, CDK1, VPS45, FSCN1, SLC35A1, CCNL1, CRHBP, WT1, PRKCE, BAK1, MGME1, AMIGO2, FGB, BIRC2, PTPN12, RUNX2, MTA2, GGCT, ELAVL1, RAF1, INPPL1, UBE2I, TMED2, SERBP1, SDCBP, RCAN1, DLG5, MSI2, BDNF, NCOA3, RRP8, TP53I11, MMS19, OSGEPL1, RNASEL, SLC25A1, IRS2, IL24, HSF2, H4C1, FAS, MED6, CTNNB1, ITPR1, M6PR, ARHGEF3, TXNDC12, KIF22, CCL1, ARID3A, STX7, RASD1, IGF2R, BACE1, SP4, ITGA9, CYP1A1, INSM1, SPCS3, NFIB, NAA40, AP1S2, EGR3, HSPA1B, CORO1A, SPRY2, RBM4, NR4A2, MIS12, ABCC3, SNCA, ARL5B, MXI1, KCNMA1, GTF2H1, SESN1, PDK1, MED1, HLA-G, UBQLN1, TSC22D3, NKRF, ULK3, DMTF1, AARSD1, IMPDH1, SRSF1, NIT1, ERCC3, PHLDB2, PTCD3, EIF6, ABCC4, MRPS27, DIPK2A, CHD1, CTLA4, COMMD9, SOX9, ATAT1, RAB28, DIABLO, NUFIP2, TNFSF9, PIK3R2, CSF1, FLI1, TIAM1, STMN1, PPP5C, RECK, WIPF1, PDCD4, DAP, DPY19L1, MYB, RBM8A, MITF, LIMCH1, WNK1, ETS2, RAB6A, PDHA2, SRSF2, ADAMTS1, SMARCB1, TUSC2, PIGR, HOXA10, MLEC, MRPS24, CDK5RAP1, ABCF2, FADD, B3GALT4, SERINC3, BRD3, SLC35F6, MMP15, HRH1, TMEM184B, GDE1, VMA22, CCNA2, IFRD1, UMPS, MDGA1, GEMIN4, RAD52, ATAD3B, ICAM1, CEMIP2, SNAP29, MAPRE2, TLR4, COL5A3, PLAGL2, ITGB1, CPSF1, PTAR1, HBEGF, MEIS1, CUL5, TPM2, RDH10, TGFB3, ARID2, TRAM1, HOXA9, DPYSL3, WDR82, RAB5C, ANAPC1, SUFU, PPARG, PDE2A, PBRM1, SLC1A4, CPEB4, MAP3K8, UBE2V1, CDKN1B, UGT2B28, FGF7, ISYNA1, ESR1, RRM1, MLLT11, SLC38A5, CUL2, CASP3, ARHGAP32, CBX7, RAB23, AKAP1, TP53BP2, GADD45A, MRE11, MSN, VDR, FARP1, THEM4, CHEK1, NOTCH2, GSK3B, BTRC, LAMTOR3, HMGB1, PRDM1, PRKD2, TCL1A, ETS1, ATP2B1, RAB34, PELI1, KRT85, ISCU, ELAVL4, PKD2, DNAJC19, CARD8, PEX11B, ANLN, PPAT, MED16, CXCL2, SERP1, SLC35B3, CXCL8, RDX, NR2E1, LIN28B, REST, TGFB1, HTR1B, MMP23B, RAD51, RAN, UHRF1, UGP2, ADPGK, SLC25A13, SCAMP1, ZIC3, CCND2, CARD19, MMP1, NEFM, SFPQ, PSMD2, CIAO1, AP2A1, ABCB9, COL4A1, GOLGB1, GRIN2A, CDKN2A, ING4, ARF4, CCL5, ODR4, NUCB1, SPOUT1, PNN, PTPRN2, CSNK1D, PSMG1, HSDL1, MAPK1, MEF2C, SLC4A10, MBNL1, MMS22L, PAK1, HMOX1, FEN1, PTPRK, TICAM1, PTX3, FBXO31, POLD2, PRPF38A, CCNE2, PABPC1, DMD, FUS, IBSP, PLCXD2, IL6, NIPBL, ROCK1, HMGA2, PSAT1, ARL15, ITGB8, IL1RN, TSPAN3, ZFPM2, TPPP3, JAK2, PXDN, PRRG4, GPD2, IL10, FRG1, H3-3B, WNT5A, POLD1, CD40, LAMTOR5, CPNE6, NFIA, ARNT, E2F3, NUP93, DSP, MID1IP1, RCN2, KLK10, MYC, EID1, E2F5, ACTA2, MAD2L1, RIDA, CDC14B, SLC38A2, NF1, HNRNPK, ARFIP1, UCP2, YIF1B, NCAPG2, MAP3K7, SLC38A1, RAB30, FAR1, SEC24A, INPP5D, CASC3, STAT3, RET, MEIS2, GPAM, TRIM32, IGF2, PLAG1, PLAT, TAFA1, STAT5A, ANAPC16, PRIM1, ATP6V1C1, NXT2, GALNT1, HTR3E, LPL, CD46, CHUK, MAP7D1, DDX3X, AKT1, SNAI2, GAK, TMED10, SKAP2, TBCA, BBC3, BMP7, MYORG, NUCLEOLIN, PGRMC1, SPDEF, NOVA1, RB1, CDK5RAP3, JMY, PROX1, SOCS2, RAD23B, NPNT, MAFB, CHORDC1, ACVR1, B3GALNT1, GDAP1, RP2, RAI14, PLEC, POLE4, AKAP9, HES1, CLU, ZNRD2, ATF6, MPZL1, TYMS, CAPZA1, CTNNBIP1, MAP3K12, CDH1, CPEB3, CDK10, HOXA11, API5, TXNRD1, CDH2, FGA, FMNL2, CD44, TMCO1, GNAI2, SLC45A3, TMOD3, RFX1, ETV6, RHOG, STAT1, CEBPA, SRSF10, MRPS33, ZNF559, SH3BP4, PTPRJ, ADGRG1, ACVR1C, CCNA1, GORASP2, TFRC, AHR, SNX1, RAB9B, POM121, TLE4, UTP15, TFG, HOXD10, ST14, CYLD, BRCA2, S100A9, CPT1A, EFNA1, CD164, VOPP1, DNAJC27, KLC1, ATXN7, MET, SLC20A1, G3BP2, UBAP1, ZNF652, NR3C1, SEH1L, KRT7, NPTX1, E2F6, SERPINB5, C20orf204, JAZF1, KRT5, ARL10, BMPR1B, FOSB, PODXL, VAMP3, CLOCK, IFIT5, CTBP1, MYO1E, MAT2A, RBL2, WNT1, PTPN13, NOB1, CDC14A, TP63, DOCK4, ENTPD3, TMEM43, ARID1A, CCR1, TJP1, CDC25A, MAPK9, TAF4B, CAMTA1, GOLGA5, PA2G4, IGF2BP1, CREB1, CASP6, JAG1, STK3, HERC6, TIMP3, SERPINE1, RRP1B, FADS1, RUNX3, CEBPG, PPL, AKAP8, ATP11C, NAMPT, CCDC197, CACNA2D1, SOD2, NCOA6, ZBTB18, ALCAM, POLE3, TRIP13, SIRT1, NCEH1, SELENOI, ZNF302, HOXA7, PHB1, CSRNP3, MAN1A1, PHF20, TMEM87A, KLF10, PLXND1, AP1S1, ZEB1, MTLN, KLF13, GEMIN7, DUSP23, SRPRA, SMARCD2, AGR2, C1QBP, KDM1A, UAP1, DLX5, SLC25A32, MAP3K10, BMPR2, PARP8, GTPBP3, ABCA8, IKBIP, WEE1, ADAM12, KCNN4, PWWP2A, SRGAP1, SERPINE2, SOX4, EDNRA, CIAO2A, YY1, EIF4EBP1, TACSTD2, JUN, AP2M1, RPIA, DHFR, CASR, DPH1, ARID4B, USP1, CKAP4, SLC35A4, THRA, RASGRP1, KREMEN2, MAP1A, MIB1, AURKB, ZNF384, WASF3, UVRAG, DICER1, MAP2K1, ELMOD2, HSD17B12, CDK2AP1, MERTK, EIF4E, JAK1, TOB2, RFT1, OTULINL, TENM2, MAGEA6, THBS1, DUSP12, IL1B, CORO2B, TNRC6A, ODC1, LAMC1, PTP4A3, IL11, STRN, PLOD3, ERCC8, SCAMP3, EPHA2, SLC30A1, KMT2A, NFE2L1, RTL1, PRRC2A, PRAF2, LACTB, HOXC13, SOX2, PRPF40A, ZNFX1, KRT80, GRPEL2, GPR160, BIRC3, PTPA, LOXL2, CDKAL1, RAVER2, NID1, SOCS1, LDOC1, SEC62, TAF9B, RBM19, CCND1, FABP4, ECHDC1, ID1, RERE, NPC1, RTN4, PKMYT1, TMC7, NPR3, CASP8, PCDHB10, ZNF622, ARHGAP29, MCM10, PIAS1, IRS1, PTGFRN, CES1, CLDN1, BECN1, TXN2, SMO, DCAF7, PDCD6IP, CDC34, NCOR2, ROCK2, CEP63, GAPDH, ELK3, PIM1, UHRF2, DNAJB11, PMS1, HRAS, GTF2I, WNT3A, EDN1, WDFY1, LIN28A, CDCA4, FZD3, ATG9A, HDHD2, KIZ, UGT8, C1D, KIT, PRKCI, POU2F2, NTRK3, PAFAH1B2, NEDD4, FXR2, MARCKS, RASA1, IKBKB, COL1A1, NARS1, MMP13, DNMT3A, TERT, UBE4A, CHAF1A, DZIP1, CDX2, MLLT1, ADORA2B, FOXO3, ABCE1, HOXD8, KAT2B, ZFP36L1, GNA13, SOCS4, MYLIP, TMED3, NT5DC1, HSPA1A, MTX3, FBXW7, ATG3, DNMT1, HACE1, VTI1B, EIF2S1, POM121C, HDAC4, PURA, ACADM, BCL2L11, TSHZ3, TMEM41B, ERC1, BARD1, ABCG2, IDH1, RHOC, GFPT1, CADM1, POU4F2, CYP24A1, RPL29, CDC42, NPAT, STAM2, CCL4, PTGS2, CLINT1, EP300, SLC75A1, MARS2, LRP4, SETD4, NAA25, TGIF2, DAXX, CREBL2, FMOD, CCKBR, RARS1, NKIRAS2, SLC16A3, TDG, PPP2R5C, GATA4, RELN, EMP1, AGO3, WDR44, ZAP70, BMF, CDKN1C, YAP1, ARHGDIA, NUDT19, QSOX2, FZD1, ITGA2, TM9SF3, EIF4A1, LAT2, EIF3J, CCNJ, TCF4, RAB40B, COL4A2, SYCP1, TNFAIP3, KCNS3, HOXB8, CCN1, ERBB3, SPATS2L, SLC25A40, BCL2, SEC11C, XPA, POU5F1, CUL4B, ESR2, TRIM71, ADSS2, SQSTM1, PDCD6, MBNL2, PAPOLA, GALT, ERLIN2, DDAH1, ANKFY1, PDGFB, MYCBP, NEK4, SMAD1, HOXA5, DIPK1A, APC, RHOB, ATRX, TGIF1, FURIN, LYPLA2, TET1, RAC1, CBFB, IRAK2, SLC15A1, MAGEA2, TWF1, CDK6, NFAT5, CLASP2, GYS1, BMI1, HECTD1, KBTBD2, HIPK2, CDCP1, ABHD10, ID3, DLC1, AFF1, ANXA1, ADIPOR2, SLC16A10, HPN, TCEAL1, DKK1, PDGFRA, PTPN7, TPM1, JUNB, IL6R, LTN1, ASXL2, GZF1, ENOSF1, HMGN1, ERBB4, PLAU, GRIA2, MOSPD2, RPS7, POGLUT3, PLAUR, RAD51C, CASP7, UBE2F, VEGFA, GLCCI1, RHEB, MYT1, JARID2, CAPG, DIO3, PDE12, RAB1B, EIF4A2, RHOA, PLK2, RABGAP1, TLR2, FGFR1, TSPYL1, NCAPG, EZH2, CHIC2, HOXA1, PHKB, RPS6KA5, CRKL, BRPF3, RCOR1, LATS2, SELE, RRP36, AXIN2, SLC7A5, CDK4, MLH1, NRAS, TP53, TAB2, CNN3, EBP, SLC25A22, RARG, DUSP1, ONECUT2, MYRF, RUNX1, CCNE1, DAB2IP, ATP2A2, TNFAIP2, IFNGR1, FADS2, FZD7, GRIA1, NACC1, PYM1, EDEM3, SLC7A11, POLR2C, TMEM109, KIDINS220, CCNT2, MTNAP1, MMP24, MDM4, CAPRIN1, MAPK14, TMT1A, PISD, PKN2, PRMT5, IGFBP3, ACTN1, IL1RAP, SOX5, DDIT4, SNX15, TNC, GNL3L, SCYL1, MDH2, IRAK1, TIA1, SIAH1, DPP7, TCF12, HOXB7, EED, SPARC, HNRNPD, DNAJB1, PTPRO, AURKA, CSHL1, EGFR, WDR6, CYP51A1, KIF2A, PERP, KIF20B, SYNE2, BACH1, CDC6, TOM1, CBX5, P4HB, SIGMAR1, BRCA1, MYOC, CFH, IGF1R, ZEB2, CDC7, DACT3, SHOC2, CNOT9, PDE3A, NUMB, IPO4, FOXO1, RANBP3, CRIM1, HIF1A, ANPEP, FNDC3B, TPI1, CALCOCO2, P2RX7, PTPN1, IFI27, SPRYD4, MAP3K2, LRRC8C, HOMER2, RGS3, FAF1, NT5C3A, E2F2, CGN, HOXC8, SLC11A2, SEL1L, PHC2, HAS2, BCL2L2, CPNE8, MAP3K1, MMP2, VSNL1, S100B, PPARA, GRN, CBX1, CDKN1A, HIVEP2, CASP9, GPX7, NHERF2, THRB, BAMBI, MSH6, IER3, COL1A2, NT5E, GPR137B, SMAD5, KLF4, FN1, SACM1L, SOCS3, DFFA, SLC7A1, FGF2, PIK3R1, DNAJB4, CNPY4, DEMA1, PANX1, LIF, PPP2R2A, PPP3CA, CHRNB1, CRK, MAFG, SMAD4, SNAP23, DOCK5, BIRC6, TOPORS, DSG2, PDGFRB, MYCN, CFL2, TGFBR2, MAOA, ACVR2A, NOTCH4, GLUL, SMC1A, EZR, PEX13, NAPG, FGG, HPF1, PPP1R7, TMEM59, SERTAD2, COL15A1, MMP16, SKI, AGO1, DENND6A, PPM1A, PDLIM5, LY6K, PIPOX, CNOT4, TUBB3, TNFRSF10B, HMGA1, SOD1, TTC9C, IGF2BP2, IL1A, LMNB2, HIPK3, ARPC5L, HNF4A, ITGA5, TP53INP1, TIMM8A, VEZF1, DCBLD2, ACP2, VPS39, HTR2C, SNAI1, CXCR4, ZNF763, BCAT1, EFNA3, IRF4, CARHSP1, ITCH, HNRNPDL, MEOX2, EHD1, KRAS, DHX40, SMCHD1

Column: mmc2.xlsx-YK-target
Caption: in Figure S3. The original data of the 15 ceRNA networks are shown in **Data S1**  Data S1. Original data of the 15 ceRNA networks
Genes (1383): RAN, PRPF40A, HSPA1A, NTRK3, COL4A2, CLDN1, SMAD2, HNRNPDL, NKIRAS2, AMMECR1, MLLT1, CUL3, RRP8, FABP4, SRSF2, KIF22, MAGEA6, TGFBR3, SLC35F6, ICAM1, SNAP23, MRE11, CUX1, TUBB3, BMI1, LDOC1, ABCE1, RIDA, EIF4EBP1, IFNGR1, PEX13, RAVER2, PODXL, EID1, TAF4B, RGS2, COIL, CDK1, TFG, IL1RAP, FGFRL1, ZNFX1, RBL1, KPNA3, E2F5, PRKG1, ADIPOR2, NAA40, LDAH, STAT3, DACT3, EDN1, BBC3, GAK, NXT2, LATS2, CDK2AP1, NF1, FADD, MTA2, DET1, PIK3R1, RING1, ITGA9, WT1, ACVR1, ABHD10, MAFG, MEOX2, TERT, DIO3, RGS3, TOPORS, PTRH1, MAT2A, PTPN1, CCN1, SPDEF, NUCLEOLIN, LUZP1, TMED3, BIRC2, RAD52, SLC4A10, PPP5C, ZNF384, GTF2I, ZNRD2, PLAG1, MAP3K9, SSR1, TGIF1, OTULINL, RXRB, E2F1, CDC42, ERC1, MAP3K7, RAB34, TCF12, CXCL8, ATG3, COMMD9, IRAK2, SLC38A5, SUFU, FRG1, ACTA2, COL4A1, SOCS1, SPPL3, SP7, KIZ, MTLN, TCL1A, BDNF, M6PR, PRIMPOL, HOXD10, ATXN1, SP3, CDCP1, CEBPB, CRIM1, CDC25C, GORASP2, MMP16, SMCHD1, ARPC5L, BECN1, PLK1, KRT5, P4HA2, PEDS1, SYCP1, HOXD8, ANAPC16, KLF13, INSM1, SCAMP1, PTPN12, PRPF38A, E2F2, EIF4A1, ATP6V1C1, PTPRK, MAP3K1, PDK1, RANBP3, UHRF1, ARID1A, NR4A2, HDHD2, DNAJC27, MMP15, NFAT5, CDK5RAP3, PIGR, FUS, FAS, PRKCI, MET, IL1R1, PTAR1, GRIN2A, PLCXD2, SERPINE1, SLC11A2, RHEB, MRPS24, PXDN, CLU, SP4, MPDU1, RFX1, TRIM63, AGO4, RPS7, CSRNP3, FADS1, TNC, ULK3, SLC38A2, HOXA11, PABPC1, E2F6, FXR2, CHUK, MBNL2, FGF2, GOLPH3L, UGT2B28, MMS22L, RAB40B, NPTX1, PRRG4, DPH1, SERINC3, UBE2I, ANXA1, BIRC6, SPCS3, CDH1, TNFRSF10B, IRS2, SLC35A1, TGIF2, CDKN3, ROCK2, ABCC3, AGR2, CHEK1, CCNT2, MBNL1, KLF5, MLLT11, SLC20A1, EBP, SLC7A11, STAM2, SERP1, PRRC2A, ARID4B, JUN, TGFBI, MRPL20, GATA6, KHSRP, ADAMTS1, TRIM32, CNOT8, MYO10, CNOT4, DAB2IP, HMGB1, ARHGEF3, CSF1, RABGAP1, SELENOI, MCM10, PPIF, TIMP3, LRP4, PHB1, THRB, TIMM8A, WEE1, DERL1, CD40LG, BGLAP, CREBL2, TM9SF3, LAMTOR3, UHRF2, DCX, HACE1, DPP7, TNFSF11, GALNT1, RNASEL, ARID3A, NKRF, FOSB, GDE1, MTDH, UMPS, TCF4, ALMS1, CCR1, HERC6, NCOA6, PDE12, TMED10, GFM1, STX7, FBXW7, VMA22, RAB6A, EPHA2, MRPS27, SLC4A7, FBN2, IGF2BP1, PTPRJ, TIRAP, IFI27, TACSTD2, GALT, TRIB3, KDM1A, TOM1, ZIC3, RCOR1, PIM1, SLC39A10, ZBTB18, KAT2B, THBS1, EZH2, PLOD3, PLEC, MTAP, HDAC4, DOCK4, TSPYL1, CALCOCO2, SESN1, CIAO1, GEMIN4, BCL2L11, PTPN13, PHLDB2, ELAVL4, BCAT1, DPYSL3, FADS2, RCN2, DSG2, MYB, TMEM43, GLCCI1, MAP3K2, RAI14, RAD23B, PKN2, MARCKS, CCNE2, SUZ12, YAP1, RDH10, FMNL2, FOXO1, CDKN1C, FZD3, CRK, PTPN7, CSHL1, MAP7D1, NF2, CDKAL1, RCAN1, RARS1, TENM2, WDR82, ACVR1B, FOS, DDOST, VPS39, LAT2, UBQLN1, CPNE6, TP53INP1, POGLUT3, RAB30, IL1B, SOCS5, HOXA7, TIA1, CHRNB1, SLC35B3, TUSC2, MPRIP, CHPF2, KRT80, SLC25A40, ACTG1, RAB2A, ERBB2, LIN28B, CDK10, CGN, ID3, SPRY2, FGB, LRRFIP1, PLK2, E2F3, DCTPP1, RASD1, WFS1, PNP, PDE2A, PDCD6, CDC14B, CLASP2, C1D, MSH2, CTBP1, DDAH1, CHD9, KRT7, EDEM1, KLC1, DEMA1, EIF4A2, CORO2B, ANAPC1, RAD51C, SCYL1, FLI1, SYNE2, KBTBD2, PTPRN2, PRAF2, TP53BP2, DOCK5, ZNF652, RELN, PTCD3, JMY, HIVEP2, TMEM87A, NUFIP2, RHOA, SNX1, LAMC1, GFPT1, ABL1, CDC14A, SLC16A10, MRPS33, IER3, ERMP1, ADGRG1, PTP4A3, ERLIN2, ERBB4, RRP36, CREB1, DCBLD2, ADSS2, RPS6KA5, USO1, HOXA9, KLF4, GPD1, SLC38A1, HLA-G, TYMS, CARHSP1, CASP7, CAMTA1, MEIS2, H4C1, CPNE8, FN1, MARS2, IGFBP3, BET1, SLC25A22, ARIH2, CUL4B, SEL1L, ID2, ISYNA1, RHOB, ITPR1, JAK1, SMARCB1, ZNF559, GLI1, ITGA5, MTX3, EIF2S1, TAF9B, EGR2, MMP2, PLAGL2, ANKFY1, PRDM1, ESR1, IRS1, CCNA1, AXIN2, ABCC4, HOXA5, ERBB3, NOTCH2, CCL4, NR1I2, GPR137B, SRSF10, DHX40, SLC25A13, HNRNPD, DTL, SIGMAR1, TBCB, ZNF763, DIABLO, KLK6, HES1, SCAMP3, CDKN2A, ZNF175, INPPL1, GOLGB1, ROBO2, TMEM59, CHAF1A, YY1AP1, FBXO31, MCL1, CASP8, HOXB7, BRCA1, TJP1, SLC75A1, SEC24A, CRHBP, CFH, CD44, TLR2, CLIC1, GTF2H1, CPEB4, POLE4, BNIP2, RBMS1, KCNS3, PANX1, MYC, TMED2, JAK2, IKBKE, KIF20B, LIMCH1, SPARC, PPARA, UAP1, MYLIP, TMC7, SEH1L, TOMM34, TUG1, TMCO1, UVRAG, LPL, HOXC8, VTI1B, NXN, SHOC2, DAG1, RARG, TTC9C, ABCB9, FBN1, EFNA1, HNRNPK, CCN2, TRIP13, BACH1, PSMG1, EDNRA, TBCA, RBL2, LAMTOR2, FGFR1, MRM1, USP1, NCAPG, DAP, QSOX2, PPP3CA, PAK1, RAD51, KIF2A, MDH2, DDIT4, ARL15, PTGFRN, TGFB3, PCDH8, IFIT5, ADAM12, XBP1, ETS2, ATF6, COL3A1, ACTN1, DLL1, LIN28A, PPP2R2A, COL5A3, PDGFA, MKNK2, PPARG, ZBTB10, NPC1, SP1, DNAJB4, MECP2, DSP, DUSP23, MAGEA12, TMT1A, MED1, NCOA3, TMED7, PLAT, BAK1, APAF1, JUND, SLC25A24, ECHDC1, RASGRP1, ARF4, RUNX1, SRPRA, DNMT3B, PGRMC1, APC, ATG9A, SRSF1, CYP1A1, TWF2, BMP7, GZF1, FOXP1, INPP5D, TNFSF9, SKI, GLUL, HTR3E, ATAD3B, RECK, CACNA2D1, PPP3R1, IGF2R, SQSTM1, PLEKHA8, CBX5, ELK3, DAXX, CXCL2, SMO, EHD1, HOXA3, HMOX1, HIPK3, CXCR4, BNIP3, PTEN, AP2M1, MIS12, TET1, STRADB, NOVA1, ATRX, RDX, RASA1, UGP2, AURKA, FAF1, DOCK7, GSK3B, PLAU, MAP2K1, ATAT1, TGFB1, ENTPD3, PURA, CEMIP2, RAB28, PROX1, KMT2A, CPSF1, TNPO1, GPX7, MUC17, DIPK2A, USF2, TP63, MDGA1, F2, ANKRD46, TP53, NPR3, CTNNBIP1, NACC1, RFT1, PRMT5, PDGFRA, SIX1, WNT3A, RAB23, PCDHB10, FARP1, DNMT3A, SGPL1, BMPR1B, SLC35A4, GALNT7, ELMOD2, FEN1, BASP1, SOX2, UCP2, GPD1L, ZNF236, UGDH, CCND1, MSN, PRKAR2A, ARL2, PRKCE, MAN1A1, GAPDH, NUMB, GRM7, ELK1, CA12, GADD45A, ARL10, CDC6, IL6R, CHIC2, ST14, RAB1B, ODR4, PMS1, PPM1D, IL6, MTNAP1, HTR2C, CAPZA1, WASF3, CDK8, NT5C3A, PEX11B, TRMT1, FGG, NFE2L1, ATP6V1F, MMP1, RAB21, COL15A1, ARL5B, SLC1A4, UBE2J1, SLC12A2, DLC1, SPRED1, PIAS1, SIRT1, TMEM41B, ACADM, CEP63, BCL7A, CDC7, ZAP70, ODC1, SMC1A, JARID2, SELE, VAMP2, PNN, DNAJB11, RHOG, IKBIP, CDH2, SNAP29, HIPK2, H3-3B, SLC16A3, DLX5, SACM1L, SKAP2, SEC11C, GPD2, RNF144A, MPZL1, LIF, RAF1, STMN1, SLC7A1, WIPF1, SNX15, ZEB2, TNFAIP3, MAPK1, ITCH, DZIP1, CTSL, G3BP1, KRT85, BAP1, API5, PHF20, GTPBP3, AURKB, RHOC, MED6, ITGB8, MMS19, MMP23B, YY1, SEC23A, BMPR2, AFF1, MAGEA2, NAA25, ARID2, CDKN1A, BACE1, NEFM, CCL1, RHOT1, THRA, NEDD4, HYAL3, ACP2, MEF2C, CCND2, NEK4, RRP1B, PIK3R4, NOB1, SOCS3, UTP15, CBFB, AP1S2, EP300, STRN, MSI2, WDR6, MYCN, PCBP1, POLE3, EZR, RERE, TPPP3, GPAM, ISCU, ABCA1, PPM1A, TDG, ITGB1, SERPINB5, SERPINE2, HMGN1, SOX9, TRABD, NR2E1, CNOT9, SPOUT1, ADORA2B, RPL29, CTNNB1, EDEM3, ATXN7, CDK5RAP1, IGF2BP2, CD164, MED16, CBLN2, YIF1B, CARD8, PTGS2, MTRR, DHFR, PRKD2, ANLN, HOXB8, MATR3, PAFAH1B2, DCAF7, PFN2, SRGAP1, SOX5, MOSPD2, DIPK1A, FOXP3, EGR1, MAPK14, CDC25A, MAGEA3, SOD1, SLC7A6, PSME3, NAPG, HELLS, PIPOX, PDGFB, HNF4A, ATP10D, BRPF3, CLOCK, ADCY6, NIPAL2, SNAI2, CASC3, P2RX7, YES1, MYO6, PDCD6IP, REST, PELI1, RBM8A, CBX1, CD46, TXNRD1, MYRF, TNFRSF10A, EGR3, PDGFRB, CCNA2, CPAP, DMD, CASP9, CDX2, POM121, CYLD, DMTF1, HOXA10, SOCS2, LAMTOR5, CDC34, FGFR3, JAG1, LOXL2, SDCBP, SOCS4, SERBP1, CCNF, PWWP2A, SLC7A5, KREMEN2, CCND3, DUSP1, ATP6V0A1, ZNF208, SERTAD2, GNA13, CCNJ, STAT1, MYCBP, RAB9B, DNAJB1, WNK1, CADM1, ITGA11, CTLA4, OMA1, ALG3, BCL2L2, KIT, CEBPA, CNPY4, ATP5F1B, TLE4, AGO3, NPAT, SRPRB, PA2G4, ITGB3, TM6SF1, NT5E, EYA4, MAP1A, MERTK, NCOR2, CDIPT, NFIB, TICAM1, AKAP9, MEF2D, RBM19, CORO1A, RB1, ARHGDIA, ADPGK, TLR4, PTPA, PLXND1, HMGA1, EFNA3, DENND6A, CCKBR, NUCB1, DND1, CAPRIN1, MAD2L1, KIDINS220, GRIA1, RET, HARS2, ITGA2, NUP93, ABCG2, FAM3C, UBE4A, PERP, PBRM1, CASP3, ZFP36L1, TSPAN3, TRIM71, MAP3K12, CES1, VAMP3, UBE2V1, TAB2, IL1RN, ZEB1, TP53I11, ZMPSTE24, ERCC3, MLEC, PPP1R7, SYPL1, ANPEP, SPTLC1, ABCA8, MAP3K8, NHERF2, KLF10, RACGAP1, MAPRE2, CCDC197, CEBPG, FOXO3, NCOA2, RRM2, CDCA7, POM121C, BRD3, TNRC6A, PNPLA6, DNAJC19, GGCT, RAB27B, SEC62, ACVR1C, VDR, PKMYT1, ESR2, TPI1, SPRYD4, TAC1, NCAM1, HRAS, VPS45, ZFPM2, HSD17B12, LYPLA2, C20orf204, HMGA2, CDCA4, FNDC3B, IL1A, TCEAL1, DDX3X, C1QBP, MAFB, PPP2R5C, NARS1, ZNF622, NAA15, HOXC13, NIPBL, KRAS, RRM1, PTPRO, ASXL2, PTK2, S100B, PHC2, GDAP1, VEGFA, SNAI1, CCL5, CFL2, ATF6B, CD40, CXCL3, CAPG, TAFA1, ARFIP2, ARHGAP32, TNFRSF6B, UBE2F, B3GALNT1, BTG2, TPM3, GPR160, MAOA, ARHGAP29, HSDL1, MYO1E, THEM4, IFRD1, IBSP, PLAUR, EIF4E, VEZF1, EHD2, CDKN1B, ZNF302, PDE3A, DNMT1, CRKL, DPY19L1, IKBKB, JUNB, ABCF2, UGT8, GRPEL2, TRAM1, SLC25A1, HPF1, ROCK1, HARS1, SGK3, PTX3, UBE2S, PYM1, UBAP1, EMP1, TMEM109, PSAT1, SLC45A3, POU4F2, AKAP12, TMEM184B, SEMA4D, NUDT19, ALCAM, CLINT1, GRIA2, C1orf56, LASP1, WNT5A, ETS1, PDCD4, TIAM1, PISD, S100A9, TRAF6, PGM1, ACTR1A, C5orf15, ICOS, ETV6, CUL2, LRP1, CHD1, MXI1, PPAT, ADAMTS9, SAMD10, GNL3L, MID1IP1, FZD7, PAPOLA, HPN, SFRP2, CASP6, CHORDC1, SLC30A1, CPT1A, CASR, CYP24A1, CYP51A1, MYOC, SMARCD2, TGFBR1, UBE2Q1, NPNT, SLC12A4, ATP11C, MMP13, ING4, AHR, AGO1, IPO4, ATP2B1, IRF4, PDHA2, NLK, VCAM1, HIF1A, POLD1, WDR44, TSHZ3, COL1A1, GATA4, PGC, LTN1, ARFIP1, POU2F2, TXNDC12, TFRC, DFFA, CKAP4, CYP1B1, BTRC, IDH1, HSPA1B, EIF3J, AARSD1, SPATS2L, MITF, ARNT, CCNL1, GNAI2, ACVR2A, SIAH1, MUC1, XPA, CHMP2A, HECTD1, IL10, GOLGA5, RBM4, AP1S1, FAR1, TOB2, PDLIM5, AKAP1, ENOSF1, CCNE1, DDX5, IL11, HRH1, SH3BP4, CDK6, HSDL2, CXCL12, RTN4, ERCC8, TSC22D3, FNDC3A, NIT1, RAC1, PKD2, BMF, HTR1B, LRRC8C, ARPC5, GYS1, IFRD2, SFPQ, RTL1, PICALM, FURIN, OSGEPL1, IMPDH1, IL32, TSPYL2, NFKB1, ONECUT2, KIF23, PSMD2, HNRNPM, STAT5A, FGF7, FSCN1, P4HB, SOD2, ATM, JAZF1, COL1A2, IRAK1, SMAD1, WDFY1, MLH1, TPM1, TWF1, KLK10, RP2, MYT1, POU5F1, NID1, CIAO2A, TSPAN8, CNN3, CD276, AP2A1, DLG5, MGME1, CARD19, NOTCH4, ID1, IGF1R, NCAPG2, CUL5, DKK1, BIRC3, BCL6, MEIS1, HAS2, PRIM1, NAMPT, IL24, CPEB2, SNCA, TPM2, MDM4, RPIA, KCNN4, SETD4, MIB1, CSNK1D, FMOD, TGFB2, PHKB, VSNL1, SLC15A1, DICER1, LY6K, MSH6, NFIA, CDK4, DHX57, RPP38, B3GALT4, HSP90B1, GRN, PEA15, PPL, FGA, JADE1, HBEGF, HOXA1, BCL2, NT5DC1, LMNB2, AKAP8, ATP2A2, HOMER2, MAPK9, SOX4, NR3C1, SLC25A32, RUNX3, SMAD4, NOTCH1, POLR2C, MYORG, CEP72, RAB22A, TGFBR2, FZD1, LCLAT1, PIK3R2, CDK2, G3BP2, AKT1, RUNX2, FBXW11, BCL2L1, PARP8, IGF2, STK3, MAP3K10, BAMBI, SPRY1, VOPP1, DUSP12, AGTR1, WNT1, CPEB3, EIF6, ABCC1, POLD2, TMOD3, SMAD5, KCNMA1, NRAS, LAMB3, MSH3, BARD1, BRCA2, SPI1, EGFR, TXN2, RAB5C, MMP24, GEMIN7, CBX7, AMIGO2, EED
